Source: Rummagene, which extracts columns of genes from supplementary tables. Genes are given as human symbols even where the study used another organism, and not in the table's order.

Genes (9): IL6, GAPDH, CXCL1, ICAM1, NPPB, CCL2, ADGRE1, NPPA, CCR2
Column: Table_2.DOCX-0-Primer
Caption: according the instructions. The primer sequences for RT-qPCR were listed in Supplementary Tables 1, **2**  Click here for additional data file

Genes (6): CCR2, ICAM1, GAPDH, ADGRE1, IL6, CXCL1
Column: Table_1.docx-0-Primer
Caption: (PCR) was performed according the instructions. The primer sequences for RT-qPCR were listed in **Supplementary Tables 1**  Click here for additional data file

Paper: PMC9710540
